Source: Rummagene, which extracts columns of genes from supplementary tables. Genes are given as human symbols even where the study used another organism, and not in the table's order.

Genes (57): CALML5 RHOG LDHAL6B ACTBL2 OXCT2 SLC35A4 CETN1 IL4I1 HTR1A HSPA2 SDR42E1 PPP3R2 DNAJB7 FBLL1 BLOC1S4 RHOH ZNF547 CALML3 TKTL2 HMGN4 WDR5B MKRN3 TACSTD2 PDHA2 OTOL1 TPD52L3 RPL10L RPL36AL ACTRT3 AK6 DDI1 FTMT TAF7 SOD3 SFN PRKACG BECN2 RRAGA ABHD16B ALDH1B1 DNAJB8 CSNK1A1L KLHL9 FAM50B HNRNPF RBMXL2 PGK2 PCBP1 HSPA6 NXT1 ARF6 SLC25A2 RANBP6 CDC50B EIF2S3B NAA11 RHOB
Column: pbio.1000494.s011.xls-S3-Unnamed_2
Caption: did. For the remaining 23 cases in conflict, we assigned 22 to older branches (**Table S3**)  Branch assignment comparison between our dataset and [10]. a The code follows [10]. A, B, C, D, and E refer to the ancestral branch of all mammals, the ancestral branch of eutherian and marsupials, ancestral branch of human, mouse and dog, the ancestral branch of human and mouse, and the branch of the human lineage, respectively. b Branch specification follows Figure 1A in the main text. c “Y” indicates the branch assignment is compatible between our work and [10]. “N” indicates we found evidence that this gene should be assigned to older branches. “?” indicates we are not sure which assignment is correct since synteny blocks are very small. d We checked UCSC synteny information in multiple outgroups and Ensembl orthology information to verify which branch this gene should be assigned to. “Exist in one species” means Ensembl annotates one ortholog in this outgroup. “Micro-synteny” indicates UCSC predicts a small synteny block (covering less than one gene) in this outgroup.(0.03 MB XLS)  Click here for additional data file

Genes (13): FAM47C SSX1 GAGE1 MAGEC1 FAM47B TFDP3 GLUD2 MAGEA8 MAGEA1 SAGE1 FAM9B SMIM10 PAGE1
Column: pbio.1000494.s018.xls-S10-Table_S10_Spatial_distribution_of_young_X-linked_male-biased_genes
Caption: male-biased genes in humans, the relatively young strata 4 and 5 encode only one (**Table S10**)  Spatial distribution of young X-linked male-biased genes. “Coordinate” column shows the position for the middle point of each gene. “CT” marks whether a gene is a Cancer/Testis gene or not according to the CTdatabase 76. Notably, “FAM9B” is situated in the undefined region between stratum 3 and 4, and thus we assign “?” for this gene.(0.02 MB XLS)  Click here for additional data file

Genes (12): SSX1 GLUD2 TFDP3 SAGE1 MAGEA1 MAGEA8 FAM47B MAGEC1 PAGE1 FAM47C FAM9B GAGE1
Column: pbio.1000494.s018.xls-S10-Unnamed_5

Genes (15): IL9R PLCXD1 SHOX P2RY8 SPRY3 AKAP17A CRLF2 GTPBP6 DHRSX ASMT PPP2R3B CSF2RA ASMTL SLC25A6 ZBED1
Column: pbio.1000494.s019.xls-S11-Table_S11_Annotation_of_genes_encoded_by_pseudoautosomal_regions_PARs; pbio.1000494.s019.xls-S11-Unnamed_6
Caption: Furthermore, out of 12 genes encoded by PARs and covered by unique probes (**Table S11**)  Annotation of genes encoded by pseudoautosomal regions (PARs). “Ensembl Branch” shows the age information inferred from the Ensembl homolog tree [54]. In cases where the tree includes some ambiguous nodes, i.e., Ensembl could not differentiate between speciation events and duplication events, we show “NA” there. Notably, Ensembl annotated 30 entries in PARs, 10 of which are pseudogenes. For the remaining 20 genes, we dated 17 entries.(0.02 MB XLS)  Click here for additional data file

Paper: PMC2950125
